Paper: PMC3120805
Gene lists read by software from the paper's tables and supplementary files (Rummagene). Names were converted to human gene symbols, whatever the organism studied; row order is not kept.

Column: 1471-2407-11-203.nxml--Gene_Symbol
Caption: half the number of transcripts were shown to be significantly regulated by P53 (7 (2.**4**)  P53 target genes regulated by P53 knockdownCDKN1AGDF15CYFIP2BCL2L11CASP1SHISA5DDIT4TSC2IER3NOS3SRFBP1YBX1TAP1STEAP3ATF3RCHY1TP73BIRC51CCNB2CCNE21CDC21CDC25C1CDK6CDKN2A1PLK2SESN1THBS1THBS2TP53RKVDR
Genes (29): ATF3, BCL2L1, BIRC5, CASP1, CCNB2, CCNE2, CDC25C, CDK6, CDKN1A, CDKN2A, CYFIP2, DDIT4, GDF15, IER3, NOS3, PLK2, RCHY1, SESN1, SHISA5, SRFBP1, STEAP3, TAP1, THBS1, THBS2, TP53RK, TP73, TSC2, VDR, YBX1
